Paper: PMC12172940
Source: Rummagene, which extracts columns of genes from supplementary tables. Genes are given as human symbols even where the study used another organism, and not in the table's order.

Column: main.nxml-Table_3-Symbol
Genes (10): B2M, FGA, FOXG1, G6PC1, IFI6, KNG1, LY6E, PLG, TTR, UCHL1
